Paper: PMC7425584
Gene lists read by software from the paper's tables and supplementary files (Rummagene). Names were converted to human gene symbols, whatever the organism studied; row order is not kept.

Column: 13287_2020_Article_1871.nxml--Antigen
Caption: Akt pathway is important in EPC differentiation [26–28]. We therefore analyzed the effect of miR-**1**  Cell surface antigen expressionCD34VEGFR2VE-CadCD133CD31CD45CD14vWF
Genes (6): PECAM1, PTPRC, KDR, PROM1, CD14, CD34
